Gene lists read by software from the paper's tables and supplementary files (Rummagene). Names were converted to human gene symbols, whatever the organism studied; row order is not kept.

Genes (455): ABL1, ACLY, ACSS2, ACTL6A, ACVRL1, ADAMTS18, ADCYAP1, ADORA2A, AGT, AIFM1, AKT1, ALKBH1, ALKBH7, AMBRA1, ANGPT2, ANLN, APOE, APP, AR, ARID1A, ARNT, ASCL1, ATF3, ATF4, ATIC, ATM, ATP2B2, AURKB, AXIN1, BACH1, BANP, BAX, BCL2, BDNF, BMI1, BMP7, BPIFB1, BRCA1, BRD2, BRD4, BRD7, BSG, CA9, CAMKK2, CARM1, CASR, CAST, CBX7, CCAR2, CCN1, CCND1, CCNE1, CD38, CD44, CD53, CDCP1, CDK19, CDK2, CDKN1A, CDKN2A, CETP, CHAF1A, CHCHD10, CHD4, CHD8, CHEK1, CHEK2, CKAP2L, CLCA2, CLIC4, CLOCK, CLPB, CLPP, CLU, COL5A1, COLQ, COMMD1, COPS5, COPS8, CPE, CPT1B, CSNK2A1, CST5, CTBP1, CTBP2, CTNNB1, CTSG, CYB561A3, CYGB, CYP51A1, DAP3, DCN, DDB1, DDIT3, DDX3X, DGCR8, DLX1, DSCAM, DSCAML1, DTX1, DYSF, E2F1, E2F2, E2F4, E2F6, E2F8, ECM1, EGF, EGFR, EHMT1, EIF3E, EIF4E, EIF4EBP1, EIF6, EP400, EPAS1, ERBB2, ERBB3, ESR1, ESR2, ESRRA, EWSR1, EXOSC3, EZR, F2, FANCD2, FAS, FBXW7, FDFT1, FGF2, FGF7, FGF8, FGF9, FGFR1, FGFR2, FHIT, FKBP5, FLCN, FLI1, FLT1, FMN2, FMR1, FN1, FOXD3, FOXM1, FOXO1, FOXO3, FOXO4, GABARAP, GABARAPL1, GABARAPL2, GATA1, GH1, GLI1, GLIS1, GPER1, GSTO1, H1-6, H2AX, H2AZ1, HCAR2, HDAC1, HDAC8, HEMK2, HES1, HEXIM1, HGF, HIC1, HIF1A, HJURP, HMG20A, HMGA1, HNF4A, HOXA10, HRAS, HSF1, HTATIP2, HTT, HUWE1, HYAL1, ID2, ID3, ID4, IFI16, IGF1, IGF1R, IGF2, IGFBP2, IGFBP7, IKZF1, IL3, IL4, IL5, ING1, INSIG1, INSIG2, INSR, IREB2, IRS1, IRS2, ITGA6, ITGB1, JAG1, JARID2, JUN, KAT2A, KAT5, KDM3B, KDM5B, KDM8, KITLG, KLF1, KLF10, KLF3, KLF5, KRAS, LARP1, LDLR, LEP, LIMS1, LIN28A, LIPE, LIPG, LMNA, LMNB1, LNX2, LONP1, LPIN1, LRPPRC, MACROH2A1, MAML1, MAP2K5, MAP4K4, MAPK7, MAPK9, MAPT, MAT1A, MAX, MBTPS1, MDM2, MDM4, MED1, MED15, MELK, MFSD2A, MGA, MGAT3, MIEF2, MITF, MKNK1, MLXIPL, MMP14, MMP2, MMP3, MMP9, MSGN1, MTA1, MTOR, MUC1, MUC4, MYC, MYCL, MYCN, MYO1B, MYOD1, NAE1, NANOG, NCOA3, NCSTN, NEK10, NELFB, NFE2L2, NFKBIA, NME1, NOTCH1, NOTCH3, NOTCH4, NPC1, NR1H3, NR4A1, NR4A3, NRAS, NRG1, NSUN3, NTRK2, NUDT16L1, NUPR1, OGA, OGT, OSM, OVOL2, PA2G4, PAK2, PAX3, PAX5, PBRM1, PCDH11Y, PDGFB, PDX1, PER2, PEX5L, PGR, PHF6, PHIP, PIM1, PIN1, PITX2, PKM, PKNOX2, PLAG1, PLK1, PML, PMP22, POLR2M, POU5F1, PPARA, PPARD, PPARGC1A, PPARGC1B, PPP1R13L, PRDM4, PREX1, PRKAA2, PRL, PRMT5, PRNP, PROM1, PROX1, PSEN2, PSMD10, PSME3, PTEN, PTHLH, PTN, PTP4A1, PTPRR, PTTG1, RABL6, RAF1, RASSF1, RASSF3, RASSF5, RB1, RBL1, RBL2, RBP1, RECK, RFC4, RGS2, RHOA, RICTOR, RND3, RNF187, RUNX3, SACK1A, SALL4, SAT1, SENP1, SERPINB5, SETD2, SFRP1, SGK1, SIGLEC8, SIRT1, SIRT3, SIRT7, SKIC2, SKP2, SLC29A1, SLC2A3, SLC7A5, SMARCA5, SMARCB1, SMYD1, SNAI1, SNAI2, SOAT1, SORL1, SOX2, SOX4, SOX7, SP1, SP110, SP3, SPARC, SPDEF, SPP1, SREBF1, SREBF2, SRSF2, SRSF3, SRY, SS18, STK11, STMN1, SUB1, SUPT16H, SYVN1, TARDBP, TAS1R3, TASP1, TBX2, TCF12, TCF3, TCF4, TCF7L2, TEAD1, TEAD4, TFAM, TFDP1, TFE3, TFEB, TFRC, TGFB1, TGFBR2, TGS1, THBS2, TNFSF11, TOB1, TOPBP1, TP53, TP53INP1, TP63, TP73, TPT1, TRAP1, TRIM31, TRIM37, TRPC1, TWIST1, TWIST2, TWNK, TXNIP, UBA1, UBR5, UCHL3, UCP1, UGCG, UHRF2, USP2, USP7, VCAN, VEGFA, VHL, WDFY2, WNT1, WT1, XBP1, YAP1, YARS2, YY1, ZBTB7A, ZEB2, ZIC2, ZNF768
Column: Table_3.XLSX-IPA_USRs-Upstream_Regulator
Caption: analyzed by IPA. Selected and representative annotations are shown (for full data set see **Supplementary Table S3**)  Click here for additional data file

Genes (1344): A2M, ABCA1, ABCA4, ABCG1, ACE2, ACKR2, ACOD1, ACOX1, ACSL4, ACTL6A, ACVR1, ACVRL1, ADA, ADAM10, ADAM15, ADAM17, ADAMTS12, ADCYAP1, ADGRF5, ADIPOQ, ADIPOR1, ADM, ADORA2A, ADORA2B, ADORA3, ADRB2, ADRB3, AGER, AGT, AGTR1, AHR, AIM2, AIMP1, AIP, AIRE, AKT1, AKT2, ALB, ALOX15, ALOX5, ANGPT1, ANGPT2, ANGPTL2, ANKRD17, ANKRD42, ANXA1, ANXA2, APC, APEX1, APLN, APOA1, APOD, APOE, APP, AR, AREG, ARF6, ARHGAP21, ARL5B, ARNT, ARNT2, ARRB1, ARRB2, ATF2, ATF3, ATF4, ATG16L1, ATG5, ATG7, ATP1B1, ATP2B2, ATP6V0D2, ATP8A2, ATXN3, AVP, AXL, B2M, B3GNT2, B4GALNT1, B4GALT6, BAK1, BAX, BCAP31, BCL10, BCL11B, BCL2, BCL2L1, BCL2L11, BCL3, BCL6, BDNF, BECN1, BGN, BHLHE40, BID, BIRC2, BIRC3, BLVRA, BMAL1, BMP10, BMP2, BMP4, BMP6, BMP7, BMPR2, BNIP3L, BRCA1, BRD2, BRD4, BSG, BTG2, BTK, BTNL2, BTRC, C1QA, C3, C3AR1, C5, C5AR1, C5AR2, C6, C7, C9, CALCA, CAMK2D, CAMK4, CAMP, CARD11, CARD9, CARM1, CASP1, CASP3, CASP4, CASP8, CASR, CAT, CAV1, CBFA2T3, CBFB, CBL, CBX5, CCDC50, CCDC88A, CCL11, CCL19, CCL2, CCL20, CCL3, CCL3L3, CCL4, CCL5, CCN1, CCN2, CCR1, CCR2, CCR5, CCR6, CD14, CD163, CD2, CD200, CD200R1, CD244, CD274, CD276, CD28, CD300LF, CD36, CD38, CD3E, CD4, CD40, CD40LG, CD44, CD47, CD5, CD5L, CD69, CD80, CD86, CDH1, CDHR1, CDK1, CDK19, CDK5, CDK5R1, CDK9, CDKN1A, CDKN2A, CDX1, CDX2, CEACAM1, CEBPA, CEBPB, CEBPD, CEBPE, CFB, CFHR3, CFLAR, CFTR, CGAS, CHADL, CHD1, CHRNA7, CHUK, CIDEC, CISH, CITED2, CLCN5, CLEC10A, CLEC12A, CLEC14A, CLEC4A, CLEC4D, CLEC4E, CLEC4G, CLEC6A, CLEC7A, CLIC4, CLPP, CLU, CLUH, CNR1, CNR2, CNTF, COCH, COL18A1, COL1A1, COP1, COPA, COPS5, CORT, CREB1, CREBBP, CRH, CRKL, CRP, CRY1, CRY2, CSF1, CSF1R, CSF2, CSF3, CTCF, CTLA4, CTNNB1, CTSB, CTSG, CTSK, CTSS, CTTN, CUX1, CX3CL1, CX3CR1, CXCL1, CXCL10, CXCL12, CXCL2, CXCL3, CXCL6, CXCL8, CXCR2, CXCR3, CXCR4, CYBA, CYBB, CYLD, CYP19A1, CYP1B1, CYP27B1, CYP2C8, CYP2E1, CYP2J2, CYP7A1, DACH1, DAXX, DCAF1, DCN, DDIT3, DDIT4, DDX3X, DEK, DEPTOR, DGKA, DGKZ, DHCR24, DHX9, DICER1, DIO2, DLK1, DNASE2, DNMT1, DNMT3A, DNMT3B, DOCK8, DPP4, DRD2, DUSP1, DUSP11, E2F1, EBF1, EBI3, ECSIT, EDN1, EFNA1, EFNA5, EGF, EGFL7, EGFR, EGLN1, EGLN3, EGR1, EGR2, EHF, EHMT1, EIF2AK2, EIF2AK3, EIF2AK4, EIF4B, EIF4E, EIF4EBP1, EIF4EBP2, EIF4EBP3, ELANE, ELAVL1, ELF3, ELF4, ELK1, ELOVL3, EP300, EPAS1, EPHA2, EPHX2, EPO, ERBB2, ERBB3, ERBB4, EREG, ERN1, ERRFI1, ESR1, ESR2, ESRRA, ETS1, ETS2, ETV5, ETV7, EXO1, EZH2, EZR, F10, F2, F2R, F2RL1, F3, F7, FABP4, FABP5, FADD, FAS, FASLG, FASN, FAT1, FBXO32, FBXO42, FBXO44, FCER1A, FCER1G, FCGR2A, FCGR2B, FEM1A, FFAR3, FGF1, FGF10, FGF2, FGF7, FGFR1, FGFR2, FHL2, FKBP10, FLI1, FLT3LG, FLT4, FN1, FOS, FOSL1, FOXA1, FOXC1, FOXL2, FOXM1, FOXO1, FOXO3, FOXO4, FOXP3, FPR2, FRS3, FSTL1, FUT8, FYB1, FYN, FZD9, GAB1, GAB2, GADD45A, GAPDH, GAS6, GAST, GATA1, GATA2, GATA3, GATA4, GATA6, GDF11, GDF2, GDNF, GFI1, GH1, GHR, GHRL, GIP, GJA1, GLI1, GNAI2, GNAI3, GNAQ, GNAS, GPBAR1, GPER1, GPR132, GPR15LG, GPR174, GPR37, GPR84, GPS2, GPX1, GPX8, GRIN1, GRN, GSK3B, GSTO1, GSTP1, H1-6, HAVCR1, HAVCR2, HBB, HBEGF, HCAR1, HCAR2, HDAC1, HDAC11, HDAC2, HDAC3, HDAC4, HDAC6, HDAC7, HDC, HDGF, HECTD2, HECTD3, HEMK2, HFE, HGF, HIF1A, HIPK2, HIVEP1, HMG20A, HMGA1, HMGB1, HMGXB4, HMOX1, HNRNPK, HNRNPU, HOXA5, HOXC8, HPGDS, HRAS, HRH3, HSD11B1, HSF1, HSF2, HSP90B1, HSPA5, HSPB1, HSPD1, HTT, HYAL1, ICAM1, ICOS, ID1, ID2, ID3, IDO1, IFI16, IFIH1, IFIT2, IFNA10, IFNA14, IFNA16, IFNA2, IFNA21, IFNA4, IFNA5, IFNA6, IFNA7, IFNA8, IFNAR1, IFNAR2, IFNB1, IFNE, IFNG, IFNGR1, IFNK, IFNL1, IFNL2, IFNL3, IFNL4, IFNW1, IGF1, IGF1R, IGF2, IGFBP3, IHH, IKBIP, IKBKB, IKBKE, IKBKG, IKZF1, IKZF2, IKZF3, IL10, IL10RA, IL11, IL11RA, IL12A, IL12B, IL13, IL15, IL15RA, IL17A, IL17C, IL17F, IL17RA, IL17RB, IL17RD, IL18, IL18R1, IL1A, IL1B, IL1R1, IL1R2, IL1RAP, IL1RN, IL2, IL21, IL21R, IL22, IL23A, IL24, IL25, IL26, IL27, IL27RA, IL2RG, IL3, IL31, IL32, IL33, IL33R, IL36A, IL36G, IL36R, IL37, IL38, IL4, IL4R, IL5, IL6, IL6R, IL6ST, IL7, IL7R, IL9, ILF3, IMMT, ING4, INHA, INPP5D, INS, INSIG1, INSR, IRAK1, IRAK2, IRAK3, IRAK4, IRF1, IRF2, IRF3, IRF4, IRF5, IRF6, IRF7, IRF8, IRF9, IRGM, ISG15, ISL1, ITCH, ITGA5, ITGA9, ITGAM, ITGAV, ITGB1, ITGB2, ITGB3, ITK, ITPR2, JAG2, JAK1, JAK2, JAK3, JUN, JUNB, JUND, KAT2B, KCNIP3, KCNJ10, KCNN4, KDM1A, KDM2B, KDM4A, KDM6A, KDM6B, KDR, KEAP1, KITLG, KL, KLF11, KLF2, KLF3, KLF4, KLF5, KLF6, KLK1, KLK5, KRAS, KRT17, L2HGDH, LAMA4, LAMA5, LAT, LAT2, LATS2, LBP, LCN2, LDB1, LDLR, LECT2, LEF1, LEP, LEPR, LETMD1, LGALS1, LGALS3, LGALS3BP, LGALS8, LGALS9, LGR4, LIF, LILRA2, LILRB4, LIPA, LIPE, LIPG, LMNA, LMO2, LOXL1, LPIN1, LPL, LRBA, LRP1, LRP5, LRP6, LRPAP1, LTA, LTB, LTB4R, LTBR, LTF, LUM, LY6E, LY96, LYN, MAFA, MAFB, MALT1, MANF, MAOA, MAP2K1, MAP2K3, MAP2K4, MAP2K6, MAP2K7, MAP3K1, MAP3K14, MAP3K5, MAP3K7, MAP3K8, MAPK1, MAPK11, MAPK12, MAPK13, MAPK14, MAPK3, MAPK7, MAPK8, MAPK9, MAPKAP1, MAPKAPK2, MAPKAPK3, MAPT, MARCHF2, MARK2, MAS1, MAVS, MBP, MDK, MDM2, MECP2, MEF2A, MEN1, MEOX2, MERTK, MET, METRNL, METTL3, MFN2, MGLL, MIF, MKNK1, MLX, MMP1, MMP12, MMP14, MMP2, MMP3, MMP8, MMP9, MNT, MOG, MRGPRX3, MRTFA, MRTFB, MSC, MSR1, MST1, MST1R, MSTN, MTOR, MUC1, MUC13, MVP, MYB, MYC, MYD88, MYF6, MYO6, MYOD1, N4BP1, NAB2, NAMPT, NBEAL2, NCF1, NCOA1, NCOA2, NCOA3, NCOA5, NCOR1, NCR1, NCSTN, NDRG1, NEDD4L, NEIL2, NEK6, NEUROG1, NF2, NFAM1, NFAT5, NFATC1, NFATC2, NFATC3, NFE2L2, NFIL3, NFKB1, NFKB2, NFKBIA, NFKBIB, NFKBIE, NFKBIZ, NGF, NGLY1, NHERF1, NKRF, NKX2-3, NLRC5, NLRP12, NLRP3, NLRX1, NOD1, NOD2, NODAL, NOG, NONO, NOS1, NOS2, NOS3, NOSTRIN, NOTCH1, NOTCH3, NOX4, NPC1, NPC2, NPM1, NPPA, NPY, NQO1, NR0B2, NR1H2, NR1H3, NR1H4, NR1I2, NR1I3, NR3C1, NR3C2, NR4A1, NR4A2, NR4A3, NR5A2, NRAS, NRG1, NRIP1, NRP1, NSD2, NT5E, NTN1, NTRK2, NUCLEOLIN, OCLN, ODC1, OGA, OGG1, OGT, OLFM4, OLR1, OPA1, ORM1, ORMDL3, OSCAR, OSM, P2RX4, P2RX7, P2RY2, PADI2, PADI4, PAF1, PALMD, PANX1, PARG, PARK7, PARP1, PARP14, PARP2, PARP9, PBLD, PBRM1, PCSK9, PDCD1, PDCD4, PDE10A, PDGFB, PDK2, PDK4, PDLIM2, PDPK1, PDX1, PEBP1, PELI1, PELI2, PF4, PFKFB3, PGF, PGLYRP2, PGR, PHF6, PIAS4, PIK3CA, PIK3CG, PIK3R1, PILRA, PIM1, PIN1, PKM, PLA2G10, PLA2G2D, PLA2G4A, PLA2G7, PLAAT4, PLAT, PLAU, PLAUR, PLCE1, PLCG2, PLG, PLIN5, PLK2, PLK4, PLP1, PML, PNPLA2, PNPLA7, PNPT1, POMC, PON2, POR, POU2AF1, POU5F1, PPARA, PPARD, PPARG, PPARGC1A, PPIF, PPM1L, PPP2CA, PPP2R5C, PPP3CA, PPP4C, PPRC1, PPT1, PRDM1, PRDM16, PRF1, PRKAA1, PRKAA2, PRKCA, PRKCB, PRKCD, PRKCE, PRKCI, PRKCQ, PRKCZ, PRKD1, PRKN, PRL, PRMT1, PRNP, PROC, PROCR, PRTN3, PSEN1, PSEN2, PSMB11, PSMB8, PSMD10, PTAFR, PTEN, PTGDR, PTGER2, PTGER4, PTGES, PTGIR, PTGIS, PTGS1, PTGS2, PTH, PTHLH, PTK2, PTPN1, PTPN11, PTPN2, PTPN22, PTPN6, PTPRC, PTPRE, PTPRJ, PTTG1, PTX3, PXDN, PYCARD, QKI, RAC1, RACK1, RAF1, RARA, RARB, RARRES2, RASSF5, RB1, RBM5, RBP4, RBPJ, RC3H1, RCAN1, RDH8, REL, RELA, RELB, REN, RET, RETN, RETNLB, RGMB, RGS1, RGS10, RHO, RHOA, RHOB, RICTOR, RIGI, RIPK1, RIPK2, RIPK3, RNASE1, RNASE2, RNASEH2A, RNASEH2B, RNASEL, RNF138, RNF152, RNF187, RNF215, RNF216, RNF31, RNF41, ROCK2, RORA, RORC, RPL13A, RPS6KA4, RPS6KA5, RPS6KB1, RPSA, RPTOR, RUBCN, RUNX1, RUNX2, RXRA, S100A4, S100A7, S100A8, S100A9, S100B, S1PR1, S1PR2, S1PR3, S1PR4, SAA1, SAFB, SALL4, SAMHD1, SAMSN1, SARM1, SASH1, SATB1, SCARB1, SCD, SCGB1A1, SELE, SELP, SELPLG, SENP3, SENP6, SERPINA1, SERPINA3, SERPINC1, SERPINE1, SERPINE2, SERPINF1, SETDB1, SFRP5, SFTPA1, SFTPD, SGK1, SGPL1, SGPP1, SHARPIN, SHC1, SIGIRR, SIM1, SIRPA, SIRT1, SIRT2, SIRT3, SIRT6, SIX2, SKAP2, SLC13A1, SLC15A4, SLC22A5, SLC39A8, SLC7A2, SLPI, SMAD1, SMAD2, SMAD3, SMAD4, SMAD5, SMAD7, SMARCA2, SMARCA4, SMARCA5, SMARCB1, SMPD1, SNCA, SOAT1, SOCS1, SOCS2, SOCS3, SOCS6, SOD1, SOD2, SORL1, SOST, SOX11, SOX2, SOX4, SP1, SP110, SPARC, SPHK1, SPHK2, SPI1, SPIB, SPP1, SPRY2, SQSTM1, SRC, SREBF1, SREBF2, SRF, SSB, ST14, ST8SIA1, STAG2, STAP2, STAR, STAT1, STAT2, STAT3, STAT4, STAT5A, STAT5B, STAT6, STIM1, STING1, STK11, STK4, STS, STUB1, SULT1E1, SUMO1, SUMO2, SUMO3, SUPT20H, SYK, SYVN1, TAB1, TAC1, TAF4, TAFAZZIN, TAL1, TANK, TAP1, TAPBP, TARDBP, TASL, TBK1, TBX21, TCF12, TCF20, TCF3, TCF4, TCF7L2, TCIM, TEK, TERT, TET2, TF, TFEB, TFPI2, TFRC, TGFA, TGFB1, TGFB2, TGFBR1, TGFBR2, TGM2, THBS1, THBS4, THPO, THRA, THRB, TICAM1, TICAM2, TIFA, TIMP1, TIMP3, TIPE2, TIRAP, TLN1, TLR1, TLR2, TLR3, TLR4, TLR5, TLR6, TLR7, TLR8, TLR9, TM4SF5, TMEM120A, TNC, TNF, TNFAIP2, TNFAIP3, TNFAIP6, TNFRSF10A, TNFRSF11A, TNFRSF12A, TNFRSF18, TNFRSF1A, TNFRSF1B, TNFRSF25, TNFRSF4, TNFRSF6B, TNFRSF8, TNFRSF9, TNFSF10, TNFSF11, TNFSF12, TNFSF13B, TNFSF14, TNFSF15, TNFSF9, TNIP1, TNK1, TNNI3, TOLLIP, TP53, TP63, TP73, TPH1, TRADD, TRAF2, TRAF3, TRAF3IP2, TRAF3IP3, TRAF4, TRAF5, TRAF6, TRAIP, TREM1, TREM2, TREX1, TRIM14, TRIM21, TRIM24, TRIM28, TRIM3, TRIM38, TRIM58, TRIM8, TRPC1, TRPC3, TRPM2, TRPS1, TRPV4, TSC2, TSC22D3, TSLP, TWIST1, TXN, TXNIP, TYK2, TYROBP, UBA7, UBE2I, UCHL1, UCN, UCP1, ULBP1, UNC5B, UNC93B1, USF1, USP18, USP19, USP22, USP38, USP7, USP8, VASP, VAV1, VCAN, VCP, VDR, VEGFA, VHL, VIP, VIPR1, VSIR, VTN, WBP2, WDTC1, WNT3A, WNT5A, WRN, WT1, WTAP, WWP2, WWTR1, XBP1, XDH, XIAP, XRCC6, YAP1, YBX1, YOD1, YY1, ZAP70, ZBED2, ZBP1, ZBTB10, ZBTB16, ZBTB20, ZC3H12A, ZC3H12C, ZC3H14, ZEB2, ZFP36, ZMPSTE24, ZNF106, ZNF148, ZNF281, ZNF395, ZNF598, ZNF768
Column: Table_2.XLSX-UpStreamRegulators-Upstream_Regulator; Table_2.XLSX-USR_cytokine-Upstream_Regulator
Caption: a significantly up-regulated gene, nor did bioinformatics identify an astrocyte activation signature (see below; **Supplementary Table S2**)  Click here for additional data file

Paper: PMC10706942 (part 2 of 2)
